Paper: PMC3335030
Gene lists read by software from the paper's tables and supplementary files (Rummagene). Names were converted to human gene symbols, whatever the organism studied; row order is not kept.

Column: pone.0034247.s005.xlsx-Sheet1-Unnamed_1
Caption: A375 Bayesian network hubs that have children significantly enriched for cell cycle functions. Affymetrix probe set ID (parent probe ID) and official gene symbol (parent OGS) are shown in columns 1 and 2. The number of children of these hubs in theA375 Bayesian gene network is shown in column 3. Of these children, the number and % that have |Spearman's ρ| ≥0.4 with their parents are shown in columns 4 and 5, respectively.(XLSX)  Click here for additional data file
Genes (44): CDC6 CDCA5 CDK1 CDT1 CENPU CHAF1A DPH5 DTL ECT2 EHBP1L1 FEN1 FIGNL1 GINS2 H2AC6 HAUS6 HJURP MCM2 MCM5 MELK MSH2 NAA15 NCAPG NUCB1 NUF2 NUSAP1 PBK PCNA PLEC PPP6R1 PRIM1 PRMT1 PSMC3 PTBP1 RAP1A RFC4 RMI1 RRM2 STIL TRIP13 TYMS UBE2S USP1 ZWILCH ZWINT

Column: pone.0034247.s006.xlsx-Sheet1-Unnamed_3
Caption: Bogunovic datasets between the hub DTL and its gene network children are listed in **Table S3**  Conserved correlations between the hub DTL (probe ID 222680_s_at) and its children between the A375 in vitro siRNA dataset and metastatic tumours in patients of the Bogunovic study. The gene network parent (222680_s_at) and gene network child probe set ID and OGS are given in the first 4 column. Column 5 shows the |Spearman's ρ| between the parent and child across the A375 siRNA dataset, while column 6 shows the |Spearman's ρ| between the parent and child across the Bogunovic metastatic tumour dataset. In columns 5 and 6 |Spearman's ρ| ≥0.4 are highlighted in orange. Columns 7 and 8 show the Cox proportional hazards p-value for association between probe set abundance in metastatic tumours and patient survival for parent and child, respectively. In columns 7 and 8 p≤0.05 are highlighted in green. (Note that the presence of some gene network edges with relatively low |correlation coefficients|, as seen here, is expected in Bayesian gene networks due to some network edges having high partial residual correlations even though they have low correlations across the data.(XLSX)  Click here for additional data file
Genes (51): ATAD5 CCNE2 CDC45 CDC6 CDK2 CHAF1A CHAF1B DIAPH3 DSCC1 DTL EIF5 EXO1 EXOSC9 EZR FEN1 FIGNL1 GABPB1 GINS2 GINS3 GLO1 GMNN IP6K2 ITM2B MCM10 MCM4 MCM5 MCM6 MCM7 MSH2 MZT1 NCALD NUDCD1 POLD3 RAD1 RAD18 RAD51 RFC2 RFC3 RFC5 RHNO1 SMC4 STMN1 TGM2 TK1 TM4SF1 TMEM97 TMPO UHRF1 UNC5C VAV3 ZWINT

Column: pone.0034247.s004.xlsx-Sheet2-Unnamed_1
Caption: cell cycle, mitosis or proliferation with Bayes Factor ≥5 and p≤0.05 are shown in **Table S1**  The hubs in the Bayesian network with children significantly enriched (Bayes Factor ≥5 and p≤0.05) for functions related to cell cycle, mitosis or proliferation. Hub probe ID and hub official gene symbol (OGS) are given in the first two columns. The GATHER Bayes Factor and the probability of obtaining this Bayes factor due to chance are shown in columns 4 and 5. Column 6 lists the children of the gene network hub that have the enriched annotation listed in column 3. Column 7 shows the Cox proportional hazards (coxPH) survival p-value for the association of hub RNA abundance in metastatic tumours with patient survival, with those hubs with p-values ≤0.05 highlighted in yellow.(XLSX)  Click here for additional data file
Genes (30): CDC6 CDCA5 CDK1 CENPU CHAF1A DTL ECT2 FEN1 FIGNL1 GINS2 HJURP MCM2 MCM5 MELK MSH2 NAA15 NUF2 NUSAP1 PBK PLEC PRIM1 RFC4 RMI1 RRM2 STIL TRIP13 TYMS UBE2S USP1 ZWINT
